Source: Rummagene, which extracts columns of genes from supplementary tables. Genes are given as human symbols even where the study used another organism, and not in the table's order.

Genes (89): ACTB ADGRB1 AKT1 ANG ANGPT1 ANGPT2 ANGPTL4 ANPEP B2M CCL11 CCL2 CCN2 CDH5 CNMD COL18A1 COL4A3 CXCL1 CXCL10 CXCL5 CXCL6 CXCL8 CXCL9 EDN1 EFNA1 EFNB2 EGF ENG EPHB4 ERBB2 F3 FGF1 FGF2 FGFR3 FLT1 FN1 GAPDH HGF HIF1A HPRT1 HPSE ID1 IFNA1 IFNG IGF1 IL1B IL6 ITGAV ITGB3 JAG1 KDR LEP MDK MMP14 MMP2 MMP9 NOS3 NOTCH4 NRP1 NRP2 PDGFA PECAM1 PF4 PGF PLAU PLG PROK2 PTGS1 RPLP0 S1PR1 SERPINE1 SERPINF1 SPHK1 TEK TGFA TGFB1 TGFB2 TGFBR1 THBS1 THBS2 TIE1 TIMP1 TIMP2 TIMP3 TNF TYMP VEGFA VEGFB VEGFC VEGFD
Column: CAS-112-3835-s011.docx-0-Gene_Symbol
Caption: accordance with the manufacturer's instructions. All the PCR array data are listed in Table **S2**  Table S2  Click here for additional data file

Paper: PMC8409301
